Source: Rummagene, which extracts columns of genes from supplementary tables. Genes are given as human symbols even where the study used another organism, and not in the table's order.

Genes (6): WNK4 PKD1 MYBPC3 GLB1 HEXB CEP290
Column: 12917_2017_1144_MOESM1_ESM.docx-2-Gene

Paper: PMC5532773
